Paper: PMC8966496
Gene lists read by software from the paper's tables and supplementary files (Rummagene). Names were converted to human gene symbols, whatever the organism studied; row order is not kept.

Column: Table_1.doc-3-Name
Caption: Click here for additional data file
Genes (6): CD274, CD4, CD8A, IL10, KLRK1, TNC

Column: Table_4.xlsx-Fig_1E-Genes_with_location_in_extracellular_space
Caption: Click here for additional data file
Genes (17): APOC2, C1QC, C3, CCL2, CD14, CHI3L2, CTSC, CTSS, HFE, HLA-DRB1, HMOX1, MMP14, S100A10, S100A11, SERPINA3, TGFBI, TNC

Column: Table_4.xlsx-Fig_1E-Genes_with_poor_prognosis_in_Lower-grade_glioma
Caption: Click here for additional data file
Genes (8): APOC2, CD14, CHI3L2, HFE, MMP14, S100A11, SERPINA3, TNC

Column: Table_4.xlsx-Fig_1F-gene-ID
Caption: Click here for additional data file
Genes (474): A2M, ABCA1, ABHD4, ABI3, ABI3BP, ACKR3, ADCYAP1R1, ADGRG1, ADORA3, AIF1, AKAP19, ALOX5AP, ANGPTL2, ANOS1, ANTXR1, APBB1IP, APLNR, APOC1, APOC2, APOE, AQP1, ARHGAP31, ARHGDIB, ARHGEF6, ASCL1, ASIC4, ATF7IP, ATOH8, ATP6V0E1, B2M, BBOX1, BCAN, BCHE, BCL2L2-PABPN1, BEST3, BMP2, BTBD17, BTG1, BTG2, BTN3A2, C1QA, C1QB, C1QC, C1QL1, C1QTNF5, C1orf226, C3, C3AR1, C4A, C4B, CACNG4, CALCRL, CASK, CCDC167, CCDC80, CCL2, CCL3, CCL3L3, CCL4, CCL4L2, CCN2, CCND1, CD14, CD24, CD37, CD38, CD4, CD44, CD68, CD74, CD82, CD86, CD9, CD99, CDC42EP1, CDK4, CDKN2A, CDKN2B, CHD7, CHI3L2, CHST14, CHST9, CKLF, CLIC4, CMKLR1, CMTM3, CMTM5, CORO1C, CPNE2, CPNE3, CPVL, CPXM1, CRACD, CRISPLD1, CRYAB, CSF1, CSF1R, CSF2RA, CSRP2, CTSC, CTSO, CTSS, CUEDC1, CX3CR1, CXCL16, CXCR4, CYBA, CYBB, DBI, DCAF12, DCX, DDR1, DERA, DIPK1C, DLL1, DLL3, DNASE2, DNER, DPYSL3, DYNLT1, E2F5, EBI3, EDNRB, EEF1A1, EEF1G, EEPD1, EFS, EGFR, EIF4EBP1, ELF1, EMP1, ENAH, EPCIP, ETV1, F2R, FADS2, FAM110B, FAM181B, FAM222A, FCER1G, FCGBP, FCGR1A, FCGR2A, FCGR3A, FCGRT, FCHSD2, FERMT1, FGF11, FIBIN, FOLR2, FPR1, FRMPD3, FYB1, GADD45G, GAL3ST4, GALNT10, GALNT13, GALNT15, GBP2, GBX2, GFAP, GGTA1, GINS3, GLIPR2, GNB4, GOLIM4, GPC2, GPR17, GPR34, GPSM3, GRHL3, GRID2, GYPC, H3-3B, H4C11, HAPLN1, HAVCR2, HCK, HCLS1, HCST, HES6, HEY1, HEY2, HFE, HIF1A, HIP1, HK2, HLA-A, HLA-DMA, HLA-DMB, HLA-DPA1, HLA-DPB1, HLA-DQA1, HLA-DRA, HLA-DRB1, HLA-DRB5, HMOX1, HMX1, HNMT, HPGDS, HSD17B10, ID3, ID4, IDH1, IFI16, IFI30, IFIT2, IGFBP5, IL17RD, IL18, IRF8, IRX1, IRX2, ITGB2, ITGB8, JADE3, JAM2, KCNN3, KCTD11, KCTD5, KLHL13, KLHL25, KLRC2, LAIR1, LAPTM5, LAT2, LCAT, LCP1, LDLRAD3, LFNG, LGALS3BP, LGALS9, LHFPL3, LIFR, LILRB4, LIMA1, LIX1, LIX1L, LMNB1, LPAR5, LPL, LRATD2, LRIG1, LRP5, LRRN1, LSM8, LST1, LUC7L2, LUZP2, LY86, LYPD1, MAFB, MAGED4, MAGT1, MAML2, MAN2B1, MAPRE1, MARCKS, MARCKSL1, MASP1, MATN2, MCM5, MDFI, MEGF11, MEX3A, MICALL1, MMP14, MMP2, MPZL1, MS4A4A, MS4A6A, MS4A7, MSI1, MSR1, MT1X, MTHFD2, MYC, MYCL, NCKAP1L, NES, NEU4, NFIB, NID1, NKAIN4, NLGN1, NMB, NOTCH1, NTN1, NUDT1, NUDT4B, NUPR1, NUSAP1, OLFML3, OLIG1, OLIG2, OLR1, OSBPL11, P2RY12, P2RY13, PABPC1, PACC1, PATZ1, PCDH15, PCDHB9, PDGFRA, PDIA4, PDLIM5, PGF, PHKG1, PHLDA1, PIGY, PIMREG, PLAAT4, PLD4, PLIN3, PLPP4, PLTP, PLVAP, PMP2, POLR2F, POU3F4, PPIB, PPP1R18, PRCP, PRDX4, PRKX, PRRX1, PSMB8, PSMB9, PSTPIP1, PTAFR, PTPRZ1, PTTG1IP, PYCARD, PYCR1, QKI, RAB13, RACK1, RASL12, RASSF2, RCOR2, RFTN2, RGS1, RGS10, RIN2, RNASE6, RNASEH2A, RND2, RP2, RPE65, RPL17-C18orf32, RPL27A, RPL41, RPLP0, RPN2, RPS13, RPS15A, RPS3, RSU1, RTKN, S100A10, S100A11, SALL1, SAMD11, SAMSN1, SASH3, SCAMP2, SCIN, SEC11A, SELL, SELPLG, SEMA5A, SEMA6A, SERINC5, SERPINA3, SFRP2, SHD, SHMT2, SIGLEC10, SIGLEC8, SINHCAF, SLA, SLC12A4, SLC15A3, SLC16A9, SLC1A5, SLC2A5, SLC39A6, SLC40A1, SLC4A4, SLC6A9, SLC7A7, SMAD1, SMAD9, SMOC1, SNCAIP, SOCS6, SORD, SOX11, SOX2, SOX4, SOX6, SOX8, SPARC, SPI1, SPON1, SPP1, SRPX, STAG2, STON1, SULF2, SULT1C4, SYK, SYTL4, TBXAS1, TCF12, TCF3, TCF7L1, TEAD1, TGFB1, TGFBI, TGFBR1, THBS2, TIMP3, TIMP4, TIPE2, TJP2, TMCO1, TMEM100, TMEM106B, TMEM119, TMEM255A, TMEM45A, TMSB15A, TMX1, TNC, TNFRSF19, TNFRSF21, TNR, TOP2A, TOX3, TP53, TREM2, TRIM47, TSKU, TSPAN11, TSPAN12, TSPAN6, TXNIP, TYMS, TYROBP, UBE2C, UCP2, UGT8, UHRF1, USH1C, UST, VAMP8, VANGL2, VAX2, VCAM1, VCAN, VEZF1, VIPR2, VSIG4, WIPF1, WLS, WSCD1, YBX1, ZEB1, ZFP36L2, ZHX2, ZNF22, ZNF300
